Paper: PMC5356628
Gene lists read by software from the paper's tables and supplementary files (Rummagene). Names were converted to human gene symbols, whatever the organism studied; row order is not kept.

Column: oncotarget-07-83843-s001.docx-0-Name_of_Genes
Caption: known to be associated with hereditary diseases including nerve and muscles, are enlisted in **supplementary Table S1**
Genes (64): TMEM43, FHL1, ACTA1, CHRNA1, DOK7, CHAT, ISCU, DNAJB6, BAG3, TRIM32, FKTN, KBTBD13, MATR3, VCP, CFL2, CAV3, FKRP, NEB, LARGE1, LMNA, TPM3, TCAP, ATP2A1, CAPN3, EMD, LDB3, ANO5, RYR1, FLNC, MYOT, MYH7, MTM1, DES, TTN, CHRND, SGCD, GFPT1, DMD, CACNA1S, TPM2, AGRN, MUSK, PLEC, SELENON, SCN4A, CHRNE, SGCB, CHRNB1, POMT1, LAMA2, TNNT1, SYNE1, POMGNT1, SGCA, POMT2, DPAGT1, CLCN1, CRYAB, SGCG, SYNE2, RAPSN, COLQ, DYSF, GNE
